Gene lists read by software from the paper's tables and supplementary files (Rummagene). Names were converted to human gene symbols, whatever the organism studied; row order is not kept.

Genes (14): C3, CLASP1, ENOPH1, FBXO22, HDGFL2, ITGA5, KYAT3, RPL10, RPL23, RPS27L, SF3A2, SMUG1, THTPA, TPM1
Column: ijms-19-02546.nxml--Protein_Names
Caption: decreased protein expression levels are summarized and listed in Table 1, Table 2 and **Table 3**  Differentially expressed proteins identified by IPA in the ocular tissue in response to µg vs. µg + 1 g (fold change >2, FDR corrected p < 0.05)RPL10C3CLASP1HDGFL2RPS27LTHTPATPM1NCNDRPL23CNPYSITGA5SF3A2ENOPH1SMUG1KYAT3FBXO22

Paper: PMC6165321
